Source: Rummagene, which extracts columns of genes from supplementary tables. Genes are given as human symbols even where the study used another organism, and not in the table's order.

Genes (9): AKT1, JUN, EGFR, TNF, TP53, IL10, STAT3, CTNNB1, IL6
Column: 12906_2023_Article_4272.nxml--Core_target
Caption: A total of 75**4**  Core target-compoundAKT1IL6JUNIL10TNFTP53CTNNB1EGFRSTAT3

Paper: PMC10717567
